Paper: PMC8563994
Gene lists read by software from the paper's tables and supplementary files (Rummagene). Names were converted to human gene symbols, whatever the organism studied; row order is not kept.

Column: DataSheet_2.xlsx-table_S11-Gene
Caption: Click here for additional data file
Genes (16): EAF1, MTURN, ENTPD3, PIK3R4, CAPN7, COL6A6, NOD1, ASTE1, ATP2C1, SH3BP5, POMGNT2, GASK1A, METTL6, GGCT, RPL14, ZNRF2

Column: DataSheet_2.xlsx-table_S13-Gene
Caption: Click here for additional data file
Genes (1491): HPSE, KCNS1, CA3, ALDH6A1, SLC18B1, HIF1A, HOXB8, SLC15A2, ITGB3, KLHDC7A, FNIP2, SEZ6L, NTNG1, SLC32A1, CDA, ANOS1, TBX22, SLC6A5, HACL1, PITPNM2, LINGO3, ALDH5A1, GADD45B, LIN28B, GSS, TSKU, SLC1A2, EML1, ELAVL4, SLC2A3, PSAT1, ALDH3B1, TMPRSS6, KIAA1958, TAAR1, KHDRBS3, APOA4, GGACT, AOC1, SORD, ADSL, AP3B2, HGD, WFIKKN2, ASB15, B4GALNT3, TMEM220, TFPI, MPC2, FN1, COL4A4, MISP, TAT, KCNB2, GBGT1, WDR72, NPPC, CNKSR1, IAPP, TBX1, CCDC177, GSTK1, AADAC, TNFRSF4, NEURL1, MELTF, CD9, TACR2, KCTD3, ACVR1C, SGIP1, FGF13, FGGY, GIP, GK, EPHA2, ADGRG4, NSDHL, MOCS1, RBP4, AADAT, TNFRSF9, NLRC5, MRAP, SAMSN1, ADGRV1, FGF5, HS3ST6, PACSIN1, FBP1, GGT7, EXTL1, GSC2, FOSL2, ALDH1A1, WNT11, ADAMTS15, TMEM79, ABCA13, TDRD9, TRPM8, CAPN9, MYO6, GDA, COTL1, CD36, ARHGAP8, IL13RA2, PPFIBP2, RNF152, FAM135B, SCNN1B, HHIP, RNF213, MFAP5, SCD, HRH3, COL6A2, MALRD1, CASZ1, EZR, GRIA4, AASS, ASB14, NFIB, UPB1, BMP6, EREG, HAO2, CDKN1A, PMAIP1, LRP4, SV2A, ADGRG2, CALN1, SELENOI, ITPRIP, VLDLR, BATF, PADI2, FAXC, ELF5, ATP8B3, TNC, RGS20, GHR, NAV1, IGFALS, KEL, CHRM2, SALL3, GPD2, STYK1, SLCO1A2, MAP3K7CL, TC2N, ALPK2, PPFIA2, KCNV2, EGR1, GDNF, FGB, NMI, FMNL1, TLCD4, NR5A1, EDNRA, KCNIP1, UMODL1, TDRD15, TAP2, SARM1, NDST2, SLC35F3, LONP2, XKRX, GCSH, AACS, DND1, TRIM7, CD7, TP53I3, TMEM135, AMPD3, GRHL1, CCK, WNT7B, STRA8, PDK1, ANKRD33B, PLEK, PCDH19, RBM24, SACK1G, ADGRG6, TAFA1, NCF4, PTGER2, GRM1, OCIAD2, TM4SF19, FDX1, IYD, F2, ST18, PFKL, GJB1, KCTD17, SLC26A9, MTCL3, SINHCAF, APOBEC1, HPCA, SHROOM1, NAALAD2, SSTR1, PLEKHN1, SLC22A13, CHODL, SIGLEC15, RIPOR3, VDAC1, MKNK1, RUBCNL, GIMD1, AGMAT, TAGAP, MYOC, TDO2, TTPA, OLIG3, ABHD5, CHRNA9, STEAP4, PPL, MOGAT2, SPX, HCN1, ETFDH, TRPC5, EIF2AK2, PRDM1, TAL1, MRAP2, NR4A3, TCAIM, OVCH2, MGAT4C, GPHN, ID2, SCCPDH, GPR156, PI15, CNOT12, ADORA2B, DHFR, SLC2A12, CCDC42, EMB, KIT, MSRB2, PRDM14, SOX7, TMEM86A, GPR148, LRATD1, LNX1, TTC38, ZNFX1, SERPINB5, ATP10B, ABCB11, PROCR, DMP1, GABRG3, LSS, SS18L1, HSD17B2, BSPRY, SLC18A2, DBH, GNAT3, ARL13A, PTGR2, OLFML3, SCARA5, DAB1, DIO1, CFAP65, HIP1R, BLVRA, ITGA11, TRPC4, DHCR24, AQP4, SULF1, SLC2A9, MCF2, PVALB, PLP1, SEMA4B, RSAD2, SKOR1, SEMA7A, DGKH, PROX1, LOXL2, ARHGAP20, MOCOS, PITX1, EDARADD, COLEC11, PHLDA2, HELZ2, FSD2, VWA3A, TRIM35, PLPP7, TPI1, TSPAN1, CRYGN, MCTP2, IDO2, TMEM106A, B3GALT5, CBFB, PKP1, TMEM54, LNP1, UNC13C, APCDD1L, TSNARE1, NIM1K, PTH, TTLL9, PAX7, FGFR3, KLB, SERPINC1, HAPLN3, ITGBL1, SLC22A3, DBT, ADCY8, RTN4, PLAU, NIPAL1, GSTZ1, HABP2, F13B, MSMO1, MSLN, LAMC2, XYLT1, IL17RA, PER2, HK2, ACMSD, ABLIM1, DYNAP, RXFP2, ACOX2, SLC13A2, MATN1, KCNK12, ALOX5AP, PCYT2, TINAG, IL6, TTLL10, ASMTL, FADS2, RBM20, BCL2A1, CETP, ANTKMT, CCR7, ARHGEF37, LSMEM1, RTN4RL1, CNTNAP3, RASA4B, CFLAR, AGPAT1, SLC26A3, TDRD5, TNNC2, SCN4A, HMGCS1, BBOX1, SLC1A7, TAP1, ASB5, SLC25A48, ACSBG2, PAX3, FBXO2, SYNM, CSMD2, IGSF3, ALDOB, APC2, HGFAC, GREM1, SUSD3, STEAP3, IL5RA, RELL2, DHTKD1, DMD, DEPDC7, MYBPC3, C8B, TNIP2, OLFML2B, STX11, VSTM4, STARD8, HMGCLL1, HAL, TMOD1, HOXC8, INPP5F, EGFR, DNAH8, TPH2, DMGDH, INHBE, DEF6, TOX3, HPGDS, STC1, ARL6IP5, CMTR1, LRIT3, KCNJ6, PAPLN, TRPA1, SPP2, PNP, BPHL, RAB3C, TF, ECI2, DCDC2, KCNJ10, RIMS4, NYAP2, NEFM, MOV10, PPDPF, TNIP3, DUSP8, KIF21A, APOH, GLOD5, MAP1B, POU2F3, EPPK1, TXNRD1, ENTPD1, TNFSF8, WEE2, EEIG2, RASSF6, FAM107A, SLC45A3, PTPRO, C1QTNF2, TECR, THNSL2, PLVAP, CELA1, TSPAN32, PDIA5, RUNX2, NKX2-5, DGKI, CNP, SYN3, LGALS3, UNC5C, FZD5, IGFN1, CCDC148, GATA3, GJB3, INHBB, ERO1A, CHRNA5, TAFA4, HLF, IL26, EPHX2, ARC, PTPRQ, AGT, ASAH2, ADAM12, PDE10A, COL6A1, RIDA, PINK1, ACTA2, LRRC58, SLC16A2, RHAG, DECR2, ASB2, RHBDL3, WNT10A, CPNE2, ST8SIA5, LPCAT2, TICAM2, ETNPPL, CTTNBP2NL, NDP, PEBP1, CHST4, ECHDC3, BAK1, TMEM40, COL6A3, CCDC33, FGG, CGA, PRDM16, WNT6, MYO3A, SBK1, SLC16A14, FADS1, TPM4, HSPB7, SIM1, VWA5B2, HMGCL, GLP1R, CHST12, KCNK16, TFAP2D, RUNX1, HOXD11, GJC2, CLDN5, PLK2, FOXC2, PIK3C2G, RAB42, CAPG, TRIM47, TNK2, SLC6A17, GRIK4, SYNPO, RBM38, TNN, SLC2A1, AMER2, STK31, SORBS3, MARCKSL1, LIPI, NRN1, C6, ADRA2B, TRHR, SLC25A24, P2RY11, IL22, ARRDC2, RNF144B, ALDH4A1, KCTD21, KCNJ16, FRMPD1, LAG3, CLMP, ACKR2, CRISPLD2, SMTNL2, C8A, SAMD5, PDGFRL, ZNF704, GPR6, AQP11, TMEM25, EBF2, TACR1, BATF3, PAK1, EFCAB3, SCIN, F7, KCNJ3, P2RX7, MPG, RFESD, RHOF, DENND2D, MTURN, ST3GAL1, CDK18, CXXC5, SH2D5, WNT7A, RIGI, KYNU, MXD1, AHCY, GRK5, SCG2, NOS2, BDH2, KCNJ9, ADRA1B, ATP7B, MTUS1, ERBB4, ASTN1, ALCAM, ENTPD2, DIO2, PMFBP1, SOCS2, RSPO3, CLDN10, DRC11, USP25, ACOT12, LRAT, ITPRID1, NRAP, SNAI2, TNNI2, MATK, CCDC166, FER1L6, G6PC1, CFI, F3, ANKRD1, PEMT, CRHR2, GDF2, COMT, LRRC23, GSC, CLVS1, S100A11, SPON2, MYO1G, ABCD2, CLPTM1L, CDC20B, TSPAN9, NCOA7, SLC2A2, COL24A1, GPR174, ADGRG3, TRPV4, PDGFRA, LPAR1, TNR, ME1, GRM4, ADAMTS1, BCL2L15, FAM3B, MC5R, DUOXA2, ADAMTS18, CDS1, LMOD2, PPARA, NPM3, RCAN1, DCHS2, IKBKE, EMILIN2, MPPED1, KCNH6, SULT1C4, MPC1, TRPM6, TMEM212, CD96, MYOM1, SUSD1, LYPD6, SLC17A8, ELOVL2, LRFN5, SEC16B, PLB1, TPH1, TMPRSS15, L3MBTL3, GPAM, CHRM3, SRPX2, SEMA3D, POMC, FAM163B, KLF12, PAPPA2, PKD2L1, NR1H4, CDON, GPNMB, CEL, SDR42E2, PPEF1, NUGGC, RRAD, SORBS2, SLC16A12, SLBP, LHX9, STAT1, UPP1, SYNC, RAB7B, STC2, STING1, PTPRK, VIM, TMCC3, ALDH9A1, ISM1, DHCR7, NCALD, KCNJ4, GLUL, CLEC19A, DUSP5, EDN1, TMEM171, LHCGR, DIO3, OTOG, TBX10, LDHB, SLC25A4, NR4A2, DNAJC6, STK32B, PPP1R17, CCDC60, LRP1B, ZAP70, NAALADL2, SLC13A3, PML, IFIH1, CCDC70, RANBP3L, VCAM1, IL17D, AKIP1, ABCB9, DRAM1, BHLHA9, SLCO4C1, CA2, LOXL4, PROKR2, IL17C, KCNS3, TUBB6, PRSS23, RFX8, TNFRSF25, SLC39A14, KMO, SHOX, CCDC57, MAP1LC3C, ABCC1, SLC7A10, KYAT3, SUGCT, SYT8, ITGB6, TDRD6, ENTPD4, FOXN1, GPA33, MTHFD1, SUCNR1, XK, DUSP1, CLTRN, TMEM243, EVA1A, SFN, IL17REL, UGP2, SARDH, TMC3, MYBPH, MAK, TMEM82, ATP6V0A4, RTN4IP1, SAA2, AGMO, IL22RA1, CREB5, SSTR3, PARP9, STOML3, GPR143, PTPRS, GLIPR2, GSDME, TRANK1, TNFRSF11B, PAMR1, EPHA4, TEKT3, SLC9A5, PTGER3, LMO2, GABRA2, PTER, PTGES, TNNC1, MITD1, STEAP1, CHIC1, DRC7, FETUB, ITGA2, SNTG2, DNAJC12, AGBL1, CEP126, ABCG5, EDA, AIF1L, SH3BGR, SPO11, GPT2, SLC26A7, PKIG, LUZP2, CDK15, GLUD1, GABBR2, SGK2, ITGA2B, GRIN1, IGF1, CFAP54, LRRN2, VTN, NFKBIE, LY96, MEGF6, SLC67A1, ATP6V0D2, GPLD1, C9, IDH1, SHMT2, HACD4, MEST, HK1, RNF19B, MSN, AIFM3, KAZALD1, CHRDL1, TUBGCP5, HSD17B12, NPR3, COL12A1, COL7A1, SCGN, QDPR, ADAMTS2, ALDH1L2, CD200, DNAI3, TENT5D, GDPD4, TMEM130, EYA4, SCNN1D, KCNMB4, RASGEF1B, HTATIP2, TOR3A, MAT1A, GNG2, KLF6, FOXL2, PDHX, TMEM117, ELOVL7, BCO1, SFTPD, GUCA1B, UCK2, LYNX1, FABP7, ATP10A, IL17A, PLK3, GYS2, AMER3, CLCN2, KLHL35, CHDH, RYR3, ANKRD6, HPD, GAS2L3, VCAN, CCN4, ADAM23, ABCB5, GDPD5, HACD2, ANO4, WNT3A, SHISA2, SNCG, FBH1, TBX4, FMO5, VILL, AMDHD1, HSD11B2, TMEM132E, GC, ANKRD22, UGCG, TRPV2, CDH17, SDC4, FDFT1, CTCFL, LCA5, SERPINE2, OLFM4, GPAT2, GPD1, SLC4A9, ABCG8, DDX60, NFAM1, ATP6V1G3, DUOX2, TFAP2A, PHPT1, MGST3, MBOAT2, CCDC28A, HSD17B4, STRBP, FGF3, NTMT2, ORMDL1, HNF1A, CALHM3, LGALS1, ST6GAL1, KCNJ11, RND2, HSF4, ANXA8L1, ARHGEF38, AHSG, BDKRB1, SULT6B1, AUH, ENC1, TCF21, HMGCR, GAD2, MAP2K6, GJA10, MCFD2, SFRP1, AMOTL2, HTR1F, UCN3, HSD3B7, PKM, MAP7, FOXG1, PDHA1, DUSP6, HCRTR2, PRUNE2, LRRC8B, LRRC8C, NOG, CNTFR, TNFSF15, FABP3, CERCAM, TRPC3, AMACR, PIP5K1B, TRAF5, PLEKHS1, MGARP, MYL3, ART5, TNFSF11, RNF223, SLC37A4, HS3ST4, PDE4D, SEMA3E, GLDC, LDLRAD4, SLC1A1, SCP2, TUBAL3, SPP1, RERG, CD274, PBLD, SLC25A37, HKDC1, LIPH, CACNA2D4, IL12B, HMX2, NRG4, NQO1, EPSTI1, KCNT1, SNCA, SLC25A1, DKK2, NADK2, KCNT2, RGS8, HSPA2, CLDN34, P2RY6, GRIA2, PCDH10, CHN2, GHSR, TNFRSF18, PTH1R, NADK, AGPAT3, IFNG, RGS1, ESRP1, MMP9, CALCR, ABLIM2, NCS1, PTPRE, TUBA8, RASL10B, DHRS3, APOB, GUCY2C, PROC, VAV2, C5, EGR3, GART, NOX5, AFP, SPATA4, LDB3, CD83, MCOLN2, S1PR1, GUCY2F, NDRG1, CD44, CMTM8, TNFRSF1B, TIPARP, TMEM247, ITPR3, OLFML1, OPTN, SLC16A6, EMCN, DBI, AS3MT, AGTRAP, FGF19, ABCA4, TTC6, RILPL2, COXFA4L2, LRP8, AVPR1B, COQ8A, NRG2, PAICS, BMPER, CCDC78, RGS14, SEMA3C, BDKRB2, IL23R, MLXIPL, KCNG1, SC5D, WSCD2, OPCML, TLR4, GCAT, HBEGF, DCT, JAK2, ANXA2, STMND1, TMEM205, IL33R, WIPF3, GDAP1, LHFPL3, ANKRD9, ALDH1A3, PLLP, SMTN, CCDC62, IQSEC3, SAR1B, CAMK1G, JAKMIP1, SPARCL1, CRYL1, C1QA, PDGFB, ZP2, ATF3, HSDL2, ACAT1, OTUD4, PLAC8, CKAP4, DBNDD2, DRC1, APMAP, DIRAS1, CDPF1, AOX1, OCSTAMP, LEKR1, ADTRP, ACSS3, TP53INP1, DDA1, ST8SIA6, KRT20, GABRA6, MAPK8IP2, CD2, UPP2, ELOVL6, NMRK1, FHOD3, THNSL1, PTGDR, FGF23, SORL1, CCDC160, DMRT1, AMH, SAMD10, CRLF1, HAS2, ACOT9, NEIL2, NET1, ENTPD5, SELENOP, DRD1, L3HYPDH, KLHL14, DAO, TFPI2, AGTR1, ATP12A, SNPH, P2RY4, GCNT3, G6PC2, LCP2, NADSYN1, ELOVL5, GRM7, DAP, HOXA11, MAST3, WWP1, ACAN, MSX1, HAAO, SH3YL1, GPR65, XKR7, THSD7B, STOML1, VENTX, ALDH7A1, IRS2, ARAP2, SLC4A5, PEX11A, MAFF, PYROXD2, CASD1, DUSP28, NKAIN1, GRIN2C, PAQR5, KIF26B, COL9A3, ABAT, GBE1, TNFAIP3, CALML4, CAPN2, PROM1, WDR17, ULK2, ITIH2, PLA2G4B, TSPAN8, PLA2G12B, BICD1, ABTB3, FGFBP1, SCN1A, DZIP1L, PLXNA4, REEP6, USP18, SAAL1, NUDT4, RAB25, B3GNT7, ZC3H12D, CARD9, A2M, MYORG, TGM4, EPCAM, ACLY, ITIH4, SFRP2, EHHADH, SLITRK2, FAT2, FASN, LAMB3, EMP1, ACSS2, GLP2R, ARSJ, RPAIN, PTGS2, VOPP1, APELA, GRHPR, HTR1B, SIGIRR, XYLB, GPR160, SMAD1, BOK, NT5C2, ST3GAL6, AR, SLC38A4, GREM2, CCDC152, MOV10L1, SLC2A5, CMPK2, PRLR, FFAR4, TNFAIP6, KCNMA1, BIRC2, LHX8, PLXNA2, STAC, PAQR9, RBM43, LYZ, OTOP3, SDCBP2, PFN4, ENPP6, CDO1, OGFR, CLPS, SOX14, USH1G, PIH1D2, AIRE, TMEM179, IL21R, OSBPL10, PAX2, APOBEC2, GABRB1, CPT2, RSPH1, TMEM53, ASAP3, CH25H, CDYL2, FZD9, HGF, MLIP, HRH2, CDC42EP3, CCL20, PFKP, EDA2R, RNF24, PLCXD3, IGFBP2, GZMA, RAPGEFL1, PKIA, SMPDL3A, MINPP1, ADAM8, BAG2, EHD4, ST6GALNAC3, MAMDC4, NCF2, NIBAN2, CD81, ZFAND2A, IL12RB2, OPRM1, AGXT2, EPB41L4B, F9, AMBP, SEMA4A, MSX2, PRKN, ESR1, HLCS, ALDH8A1, CA5A, CCL26, TLCD2, HTR7, EVA1C, LRRC32, ITGA8, UBXN11, ANXA13, NELL1, DACH2, POU3F1, LRRC56, GLI1, IRF1, ACACA, RHOBTB3, HSBP1L1, THBS1, ABCD3, MYT1, ETV7, SLC25A43, IRF7, KIF17, AKR1D1, MDH1, DLX3, CCN2, FGA, AQP9, TPBG, TNNT3, RAX2, HOXD10, ISOC1, TGFB2, YPEL1, HMGCS2, CAT, PPAT, ROR2, RGS2, ZPLD1, ADPRHL1, FMN2, CD99, PSPH, MXRA5, NKX6-3, ALX4, TMEM14A, ANK1, SYNDIG1, PCBD2, GATA2, RBP7, SRPX, HIVEP3, SH3TC1, TUBB1, AMN, LSP1, PDHB, KRT23, CA12, PGM1, SOX2, SACK1B, CP, SLC13A5, ENDOD1, ARHGAP44, NIPAL4, PRRX2, FADS6, CCDC158, DHRS7, NKX2-1, MYOM3, LAT2, GAB2, PAH, SNX22, SLC26A5, SQLE, TES, CCL24, MMP7, GPR149, PPP4R4, CD109, POGLUT3, PXN, UNC79, SELP, GATM, GAMT, DAAM1, RETSAT, PTGR1, ST8SIA1, CCL19, ADD2, ADK, FSCN1, DPYS, PHKA2, IFI35, FAM124A, GCNT1, SNX16, SMARCD3, CREB3L1, HPX, KLF5, CTH, EPB42, CLYBL, DES, SLC5A8, IGDCC4, TMEM150C, ACOD1, ESR2, CDHR3, FOS, AGXT, LGR4, PACRG

Column: DataSheet_2.xlsx-table_S14-Gene
Caption: Click here for additional data file
Genes (26): MAPK9, TNFAIP6, ATG16L1, MAPK11, IKBKE, MAP3K7, TAB1, CHUK, IFNAR1, TAB2, MAPK8IP2, RIPK2, IL6, MAPK10, IRF7, CCK, TAB3, TRAF3, NFKBIA, GABARAPL1, TNFAIP3, IKBKB, IFNAR2, NFKB1, MAPK8, MAPK12

Column: DataSheet_2.xlsx-table_S16-Target
Caption: Click here for additional data file
Genes (18): IKBKB, IL23A, TNFAIP3, MAPK8, GAPDH, CCL20, CCL26, IL18, NOD1, TRAF3, TBK1, TNFAIP1, MAPK1, RIPK2, IL6, CCR7, CCL22, CCL19
